Gene lists read by software from the paper's tables and supplementary files (Rummagene). Names were converted to human gene symbols, whatever the organism studied; row order is not kept.

Genes (5): CDCA3, E2F1, FZR1, GTSE1, SKP2
Column: bsr036e377.nxml--G
Caption: cell proliferation through degradation of multiple proteins that helps in maintenance of G1 state (**Table 1**)  Substrates of APC/CFZR1FZR1SKP2Cyclin B1FoxM1CDCA3AnillinNek2B99E2F1TOME1Geminin

Paper: PMC5025812
